Paper: PMC2042987
Source: Rummagene, which extracts columns of genes from supplementary tables. Genes are given as human symbols even where the study used another organism, and not in the table's order.

Column: 1471-2148-7-157.nxml--Gene
Caption: by BLAST alignment in Ensembl. The results are shown in Table 1 and Table **2**  In silico identification of orthologues and chromosomal locations of genes contiguous with imprinted genesLGMNHigh E-valueGOLGA5CHGAITPK1MOAP1C14orf130BTBD7KIAA1409ASB2OTUB2KIAA1622SERPINA11GSCDICER1CLMNC14orf49BDKRB2C14orf103C14orf129PAPOLAVRK1BCL11BKRT19SETD3KIAA1822CYP46A1LOC91461EML1DEGS2YY1SLC25A29C14orf68WARSDLK1DNAH1DYNC1H1HSP90AA1WDR20RAGEKIAA0329ANKRD9KIAA1446CYP24APFDNDOKCBLN4CSTF1C20orf32C20orf43BMP7SPO11RAE1RBM30CTCFLPCK1TMEPAIC20orf80RAB22APPP4R1LVAPBSTX16Fam38AC20orf45GNASTUBB1C20orf174PHACTR3CDH26CUL1EZH2PDIA4COBLGRB10DDCFIGNL1IKZF1ZPBPSLC22A2IGF2RSLC38A1SLC38A4UBE3AMGC26733TMEM131TMEM47CXorf22PRRG1XKCYBBDYNLT3SYTL5SRPXRPGROTC
Genes (11): SNRPB, GNAS, DLK1, IGF2, CD81, SLC38A4, UBE3A, DIO3, GRB10, MRPL23, IGF2R

Column: 1471-2148-7-157.nxml--Human_orthologue
Genes (83): ASB2, CDH26, SRPX, SLC22A2, CFAP47, TECPR2, CTCFL, PCK1, GSKIP, DYNC1H1, RTF2, PPP4R4, DDC, ZPBP, ZNF831, DLK1, CASS4, FIGNL1, CUL1, UNC79, PDIA4, EML1, VAPB, GRB10, EZH2, CYBB, MOAP1, STX16, TMEM47, PAPOLA, PMEPA1, CSTF1, SERPINA11, SPO11, HSP90AA1, GOLGA5, UBR7, RPGR, DICER1, BCL11B, PHACTR3, SLC38A1, SETD3, ITPK1, LGMN, YY1, VRK1, CYP46A1, SLC25A29, KRT19, WDR20, OTUB2, DEGS2, CHGA, BTBD7, ATG2B, TUBB1, SYNE3, OTC, XK, RAE1, RBM4B, IGF2R, TMEM131, SYTL5, ANKRD9, WARS1, COBL, PRRG1, IKZF1, CLMN, BMP7, HHIPL1, GSC, CBLN4, GNAS, SLC25A47, UBE3A, DYNLT3, RAB22A, BDKRB2, DNAH1, SLC38A4
